Paper: PMC10867102
Source: Rummagene, which extracts columns of genes from supplementary tables. Genes are given as human symbols even where the study used another organism, and not in the table's order.

Column: 18_2024_Article_5137.nxml-Table_1-EVs
Genes (22): ADAM10, ADAM15, ADGRE5, BSG, CANX, CD46, CD6, F11R, HLA-DRB1, ITGA4, ITGA5, ITGA6, ITGB1, ITGB2, JAM3, MPIG6B, PLXNB1, PLXNC1, PTK7, PTPRG, TEK, TFRC
